Paper: PMC2918376
Source: Rummagene, which extracts columns of genes from supplementary tables. Genes are given as human symbols even where the study used another organism, and not in the table's order.

Column: v1.xml-Table_1-Gene_Name
Genes (25): ARHGEF5, BRK1, CD59, CLOCK, COL17A1, CTNNAL1, EPN3, FLNB, GAB1, GAREM1, ITCH, LGALS1, MAGI1, NEDD9, NME1, OTUD6B, PHLDB2, PKP2, PTPRK, RPL30, SH2B1, TCP1, TLN1, TMBIM1, TOLLIP

Column: v1.xml-Table_3-Gene_Name
Genes (15): AHNAK, ATP1A1, CAV1, CBL, CDK2, EGFR, MAPK1, MAPK3, MYO6, PKP4, PLEC, PTPN11, SHB, SHC1, STAT3
